Paper: PMC6984796 (part 15 of 16)
Source: Rummagene, which extracts columns of genes from supplementary tables. Genes are given as human symbols even where the study used another organism, and not in the table's order.

Column: Supplementary_Data1.xlsx-SI_B__MDAMB468_si_vs_scr_Hx-Unnamed_1
Caption: expressed between siMB and MB+ control cells under equivalent oxygen conditions (Tables I and **SI**)
Genes (782): A2M, AARS2, AATF, ACLY, ACOT7, ACTB, ACTG1, ACTN1, ADAM9, ADGRG1, ADIPOR1, ADIRF, AFAP1L1, AKR1B1, AKR1B10, ALDH1A1, ALDH1B1, ALDH3B2, ALDOA, ALG12, ALPG, ALPP, AMIGO2, ANAPC13, ANKRD1, ANO1, ANXA1, ANXA2, ANXA3, ANXA5, ANXA7, ANXA8L1, AP2B1, API5, APLP2, APOBEC3B, APOBEC3C, APOBEC3D, APOO, ARCN1, ARF4, ARHGAP33, ARHGDIB, ARHGEF6, ARL8B, ARPC5, ASS1, ATG5, ATP1B1, ATP2A2, ATP5F1B, ATP5F1C, ATP6V0D2, ATP6V0E1, ATP6V1B1, ATP6V1E1, ATXN10, ATXN7L3B, AZGP1, BACE2, BAMBI, BANF1, BARX2, BCAM, BCAS2, BIRC2, BIRC3, BNIP3, BPGM, BTF3, BTG3, BTN3A2, BZW1, BZW2, C11orf52, C12orf75, C19orf33, C1QTNF1, C1orf115, C2orf72, C3, C6orf47, C8orf33, CA9, CACYBP, CALB2, CALHM6, CALM2, CALM3, CALML5, CAP1, CAPN1, CAPN2, CAPRIN1, CASP14, CAST, CAV1, CAV2, CAVIN1, CBFB, CBX3, CCL2, CCN1, CCNC, CCND1, CCNI, CCT2, CCT3, CCT4, CCT5, CCT6A, CCT7, CCT8, CD151, CD164, CD63, CD70, CD82, CDA, CDC20, CDH3, CDKN1A, CDKN2C, CEACAM6, CEBPB, CEMIP2, CERS2, CFDP1, CFL1, CHI3L1, CHMP5, CIAO2B, CIB1, CISD1, CKB, CKMT1A, CKMT1B, CKS2, CLDN1, CLDN10, CLDN7, CLIC1, CLIC4, CLSTN1, CLTA, CLU, CNBP, CNN2, CNN3, COTL1, COX6B1, CPA4, CRABP2, CRACR2B, CREB3L4, CRIM1, CRISP3, CRYAB, CSAG3, CSDE1, CSRP1, CST6, CSTB, CTSB, CTSD, CXCL10, CXCL16, CXCL8, CYP1B1, CYP4Z1, DAPL1, DARS1, DCUN1D5, DDB2, DDIT4, DDX1, DEGS1, DKK1, DNAJA1, DNAJC15, DPM1, DRAP1, DRG1, DSTN, DTX4, DUSP12, DYNC2I2, DYNLL1, E2F1, ECHDC1, EDN1, EEF1B2, EEF1E1, EEF2, EFEMP1, EGFR, EGLN3, EIF3D, EIF3I, EIF3J, EIF3M, EIF4G2, EIF4H, EIF5A, EIF6, ELAPOR1, EMC6, ENC1, ENO1, EPCAM, EPHA2, EPHB6, ERMP1, ETF1, ETS1, EXT2, F2RL1, F3, FADS3, FAM167B, FAM20C, FAM25C, FAM32A, FARSA, FASN, FBLN1, FBXO2, FEM1A, FERMT2, FH, FJX1, FKBP4, FLNA, FOLR1, FOSL1, FOXQ1, FSCN1, FTL, FTSJ1, FUT8, FXYD3, FXYD5, G3BP2, GAA, GABARAPL1, GABARAPL2, GADD45A, GANAB, GAPDH, GAS6, GBP1, GDI2, GFPT2, GGT6, GHITM, GJA5, GLO1, GLRX3, GLTP, GLUD1, GLUL, GLYATL2, GNAI3, GNB1, GNG5, GON7, GPAA1, GPI, GPRC5C, GRB7, GRINA, H1-0, H2AC6, H2AJ, H2AZ1, H2BC12, H2BC5, H3-3A, H3-3B, HABP4, HACD2, HCCS, HDAC5, HDDC2, HECA, HEG1, HES2, HIF1A, HINT1, HLA-B, HMGA1, HMGN2, HNRNPA2B1, HNRNPC, HPRT1, HSD17B2, HSP90AA1, HSP90AB1, HSPA1A, HSPA4, HSPA8, HSPB1, HSPE1, HSPH1, ICAM1, ID1, IDH3B, IER2, IER3, IFFO2, IFITM1, IFITM2, IFNGR1, IFNGR2, IGFBP3, IGFL1, IKBKE, IL18, IL22RA2, IL27RA, IL32, IL7R, ILF2, ILRUN, INSIG1, IRAK1, IRX3, IRX5, ISG15, ISYNA1, ITGA3, ITGA5, ITGAV, ITGB1, IVL, JAG1, JPT1, KCNN4, KIRREL1, KITLG, KLHDC3, KLHL5, KLK10, KLK6, KMO, KPNA2, KRT10, KRT14, KRT15, KRT17, KRT18, KRT34, KRT4, KRT5, KRT6A, KRT6B, KRT7, KRT75, KRT8, KRT80, KRT81, KRT86, KRTAP3-1, L1CAM, LAMB1, LAMB3, LAMC2, LANCL2, LAPTM4B, LASP1, LBH, LDHA, LDHB, LENG8, LGALS1, LIF, LMF2, LOXL2, LPCAT2, LRATD1, LRRC42, LSR, LYNX1, LYPD6B, MAD2L1, MAGEA12, MAGEA2, MAGEA2B, MAGEA6, MAGOH, MAL, MAPK13, MAPRE1, MARCKS, MAZ, MB, MBNL2, MCFD2, MCL1, MDH1, MICB, MIF, MIMS2, MMADHC, MMP7, MORF4L2, MOSPD1, MRPL12, MRPL33, MRPL39, MRPS15, MRPS24, MSN, MT-CYB, MT-ND1, MT-ND2, MT-ND3, MT-ND4, MT-ND5, MT1X, MT2A, MUC1, MUCL1, MYEOV, MYL12A, MYL12B, MYO1B, MYOF, MYORG, NABP1, NCOA4, NCOA7, NDUFC2-KCTD14, NDUFS5, NECAB3, NEDD8-MDP1, NEURL3, NFE2L2, NFE2L3, NFIX, NFKB2, NFKBIA, NFKBIE, NFKBIZ, NHSL3, NIPSNAP2, NME2, NOL7, NOLC1, NOP10, NPM1, NRK, NUCKS1, NUCLEOLIN, NUDT3, NUPR1, OLA1, OLFML3, OLR1, OPTN, OS9, OSBP2, OSER1, P3H2, P4HB, PABPC4, PADI2, PADI3, PAK1IP1, PAXX, PC, PCBP1, PCNX3, PDCD5, PDCL3, PDLIM1, PDZK1, PEA15, PEG10, PERP, PFDN2, PFKL, PFKP, PFN1, PGAM1, PGK1, PGM1, PI3, PICALM, PILRB, PINK1, PITX1, PKM, PKN1, PLA2G2A, PLAAT2, PLAAT3, PLAAT4, PLEK2, PLEKHF1, PLOD2, PLP2, PLS3, PMVK, PNP, PNRC2, POLR2K, POMP, POU2AF2, PPA1, PPDPF, PPIA, PPIH, PPM1G, PPME1, PPP1R1B, PPP1R3C, PRDX4, PRDX6, PRELID1, PREP, PRODH, PRPF38A, PRR9, PRRG4, PSMA2, PSMA3, PSMA4, PSMA5, PSMA7, PSMB1, PSMB3, PSMB4, PSMB6, PSMB7, PSMC1, PSMC2, PSMC4, PSMD2, PSMD4, PSMD7, PSMG1, PTGES, PTGES3, PTMA, PTMS, PTPRF, PTTG1IP, PYCARD, PYCR1, PYCR2, PYGL, PYURF, QPRT, RAB10, RAB13, RAB31, RAB5IF, RAB7A, RACK1, RALY, RAN, RANGRF, RARRES1, RARS1, RASSF10, RCN1, RDH10, RELB, RERG, RFC3, RGS2, RHEB, RHOA, RHOV, RIPK4, RNF38, RPA1, RPL13, RPL13A, RPL14, RPL18A, RPL36AL, RPLP1, RPP38, RPS12, RPS18, RPS2, RPS28, RPS8, RTCA, RTCB, RTN4, RTRAF, S100A10, S100A16, S100A4, S100A6, S100A7, S100A8, S100A9, SAA2, SAA2-SAA4, SACK1D, SAT1, SCARA3, SCCPDH, SCD, SCGB2A2, SDC4, SDCBP2, SEC61A1, SEC61G, SELENBP1, SELENOF, SELENOP, SEMA6B, SERPINA1, SERPINA3, SERPINB1, SERPINB2, SERPINB3, SERPINB4, SERPINB7, SET, SF3A1, SF3A3, SF3B5, SFRP1, SGSM3, SH3BGRL3, SHLD2, SIRPG, SKA2, SLC12A2, SLC1A3, SLC1A5, SLC1A6, SLC25A6, SLC29A2, SLC2A1, SLC35F2, SLC38A1, SLC38A2, SLC39A11, SLC39A7, SLC43A3, SLC44A2, SLC4A11, SLCO4A1, SLPI, SMS, SNRPB, SNRPB2, SNRPE, SOCS3, SOD1, SOD2, SORT1, SPDEF, SQSTM1, SREBF1, SRI, SRXN1, STAC2, STIP1, STOML2, STRA6, STRAP, STT3B, SUGT1, SUMF2, SUMO1, SUSD2, SUSD3, SUSD4, SYNGR2, SYNPO, SYT12, TAGLN, TAGLN2, TBC1D2, TBCB, TCEAL3, TCF19, TCP1, TEAD3, TFCP2L1, TGFB2, TGFBI, TGIF2-RAB5IF, THBS1, THEM6, TIMM17A, TIMP1, TIMP2, TLE3, TM4SF1, TMED7, TMEM14A, TMEM14B, TMEM14C, TMEM156, TMEM205, TMEM254, TMEM45A, TMEM45B, TMEM54, TMSB10, TNC, TNF, TNFAIP2, TNFAIP3, TNFRSF12A, TNFRSF21, TNFSF10, TNIP1, TNS3, TOMM20, TPI1, TPM1, TPM4, TPT1, TRAPPC5, TRIB2, TRIB3, TRIM29, TRIM47, TRIR, TRNP1, TSC22D3, TSPAN1, TSPAN15, TST, TSTD1, TTC1, TUBA1B, TUBA1C, TUBB2A, TUBB2B, TUBB4B, TXN, TXNDC5, UBA2, UBB, UBC, UBE2C, UBE2L3, UBE2L6, UBE2S, UBE2V1, UBL5, UBQLN1, UGCG, ULBP2, UPP1, UQCRFS1, USP14, UTP11, VAMP3, VCL, VCP, VDAC1, VDAC2, VGLL1, VIM, VIPR1, VOPP1, VTCN1, WLS, WNT4, WWC1, XBP1, XRCC6, YBX1, YBX2, YWHAE, YWHAH, YWHAQ, YWHAZ, ZW10, ZYX

Column: Supplementary_Data1.xlsx-SI_B__MDAMB468_si_vs_scr_Hx-Unnamed_3
Caption: expressed between siMB and MB+ control cells under equivalent oxygen conditions (Tables I and **SI**)
Genes (767): A2M, AARS2, AATF, ACLY, ACOT7, ACTB, ACTG1, ACTN1, ADAM9, ADGRG1, ADIPOR1, ADIRF, AFAP1L1, AKR1B1, AKR1B10, ALDH1A1, ALDH1B1, ALDH3B2, ALDOA, ALG12, ALPG, ALPP, AMIGO2, ANAPC13, ANKRD1, ANO1, ANXA1, ANXA2, ANXA3, ANXA5, ANXA7, AP2B1, API5, APLP2, APOBEC3B, APOBEC3C, APOBEC3D, APOO, ARCN1, ARF4, ARHGAP33, ARHGDIB, ARHGEF6, ARL8B, ARPC5, ASS1, ATG5, ATP1B1, ATP2A2, ATP5F1B, ATP5F1C, ATP6V0D2, ATP6V0E1, ATP6V1B1, ATP6V1E1, ATXN10, ATXN7L3B, AZGP1, BACE2, BAMBI, BANF1, BARX2, BCAM, BCAS2, BIRC2, BIRC3, BNIP3, BPGM, BTF3, BTG3, BTN3A2, BZW1, BZW2, C11orf52, C12orf75, C19orf33, C1QTNF1, C1orf115, C2orf72, C3, C6orf47, C8orf33, CA9, CACYBP, CALB2, CALHM6, CALML5, CAP1, CAPN1, CAPN2, CAPRIN1, CASP14, CAST, CAV1, CAV2, CAVIN1, CBFB, CBX3, CCL2, CCN1, CCNC, CCND1, CCNI, CCT2, CCT3, CCT4, CCT5, CCT6A, CCT7, CCT8, CD151, CD164, CD63, CD70, CD82, CDA, CDC20, CDH3, CDKN1A, CDKN2C, CEACAM6, CEBPB, CEMIP2, CERS2, CFDP1, CFL1, CHI3L1, CHMP5, CIAO2B, CIB1, CISD1, CKB, CKS2, CLDN1, CLDN10, CLDN7, CLIC1, CLIC4, CLSTN1, CLTA, CLU, CNBP, CNN2, CNN3, COTL1, COX6B1, CPA4, CRABP2, CRACR2B, CREB3L4, CRIM1, CRISP3, CRYAB, CSDE1, CSRP1, CST6, CSTB, CTSB, CTSD, CXCL10, CXCL16, CXCL8, CYP1B1, CYP4Z1, DAPL1, DARS1, DCUN1D5, DDB2, DDIT4, DDX1, DEGS1, DKK1, DNAJA1, DNAJC15, DPM1, DRAP1, DRG1, DSTN, DTX4, DUSP12, DYNC2I2, DYNLL1, E2F1, ECHDC1, EDN1, EEF1B2, EEF1E1, EEF2, EFEMP1, EGFR, EGLN3, EIF3D, EIF3I, EIF3J, EIF3M, EIF4G2, EIF4H, EIF5A, EIF6, ELAPOR1, EMC6, ENC1, ENO1, EPCAM, EPHA2, EPHB6, ERMP1, ETF1, ETS1, EXT2, F2RL1, F3, FADS3, FAM167B, FAM20C, FAM32A, FARSA, FASN, FBLN1, FBXO2, FEM1A, FERMT2, FH, FJX1, FKBP4, FLNA, FOLR1, FOSL1, FOXQ1, FSCN1, FTL, FTSJ1, FUT8, FXYD3, FXYD5, G3BP2, GAA, GABARAPL1, GABARAPL2, GADD45A, GANAB, GAPDH, GAS6, GBP1, GDI2, GFPT2, GGT6, GHITM, GJA5, GLO1, GLRX3, GLTP, GLUD1, GLUL, GLYATL2, GNAI3, GNB1, GNG5, GON7, GPAA1, GPI, GPRC5C, GRB7, GRINA, H1-0, H2AC6, H2AJ, H2AZ1, H2BC12, H2BC5, HABP4, HACD2, HCCS, HDAC5, HDDC2, HECA, HEG1, HES2, HIF1A, HINT1, HLA-B, HMGA1, HMGN2, HNRNPA2B1, HNRNPC, HPRT1, HSD17B2, HSP90AA1, HSP90AB1, HSPA4, HSPA8, HSPB1, HSPE1, HSPH1, ICAM1, ID1, IDH3B, IER2, IER3, IFFO2, IFITM1, IFITM2, IFNGR1, IFNGR2, IGFBP3, IGFL1, IKBKE, IL18, IL22RA2, IL27RA, IL32, IL7R, ILF2, ILRUN, INSIG1, IRAK1, IRX3, IRX5, ISG15, ISYNA1, ITGA3, ITGA5, ITGAV, ITGB1, IVL, JAG1, JPT1, KCNN4, KIRREL1, KITLG, KLHDC3, KLHL5, KLK10, KLK6, KMO, KPNA2, KRT10, KRT14, KRT15, KRT17, KRT18, KRT34, KRT4, KRT5, KRT6A, KRT6B, KRT7, KRT75, KRT8, KRT80, KRT81, KRT86, KRTAP3-1, L1CAM, LAMB1, LAMB3, LAMC2, LANCL2, LAPTM4B, LASP1, LBH, LDHA, LDHB, LENG8, LGALS1, LIF, LMF2, LOXL2, LPCAT2, LRATD1, LRRC42, LSR, LYNX1, LYPD6B, MAD2L1, MAGEA12, MAGOH, MAL, MAPK13, MAPRE1, MARCKS, MAZ, MB, MBNL2, MCFD2, MCL1, MDH1, MICB, MIF, MIMS2, MMADHC, MMP7, MORF4L2, MOSPD1, MRPL12, MRPL33, MRPL39, MRPS15, MRPS24, MSN, MT-CYB, MT-ND1, MT-ND2, MT-ND3, MT-ND4, MT-ND5, MT1X, MT2A, MUC1, MUCL1, MYEOV, MYL12A, MYL12B, MYO1B, MYOF, MYORG, NABP1, NCOA4, NCOA7, NDUFC2-KCTD14, NDUFS5, NECAB3, NEDD8-MDP1, NEURL3, NFE2L2, NFE2L3, NFIX, NFKB2, NFKBIA, NFKBIE, NFKBIZ, NHSL3, NIPSNAP2, NME2, NOL7, NOLC1, NOP10, NPM1, NRK, NUCKS1, NUCLEOLIN, NUDT3, NUPR1, OLA1, OLFML3, OLR1, OPTN, OS9, OSBP2, OSER1, P3H2, P4HB, PABPC4, PADI2, PADI3, PAK1IP1, PAXX, PC, PCBP1, PCNX3, PDCD5, PDCL3, PDLIM1, PDZK1, PEA15, PEG10, PERP, PFDN2, PFKL, PFKP, PFN1, PGAM1, PGK1, PGM1, PI3, PICALM, PILRB, PINK1, PITX1, PKM, PKN1, PLA2G2A, PLAAT2, PLAAT3, PLAAT4, PLEK2, PLEKHF1, PLOD2, PLP2, PLS3, PMVK, PNP, PNRC2, POLR2K, POMP, POU2AF2, PPA1, PPDPF, PPIA, PPIH, PPM1G, PPME1, PPP1R1B, PPP1R3C, PRDX4, PRDX6, PRELID1, PREP, PRPF38A, PRR9, PRRG4, PSMA2, PSMA3, PSMA4, PSMA5, PSMA7, PSMB1, PSMB3, PSMB4, PSMB6, PSMB7, PSMC1, PSMC2, PSMC4, PSMD2, PSMD4, PSMD7, PSMG1, PTGES, PTGES3, PTMA, PTMS, PTPRF, PTTG1IP, PYCARD, PYCR1, PYCR2, PYGL, PYURF, QPRT, RAB10, RAB13, RAB31, RAB5IF, RAB7A, RACK1, RALY, RAN, RANGRF, RARRES1, RARS1, RASSF10, RCN1, RDH10, RELB, RERG, RFC3, RGS2, RHEB, RHOA, RHOV, RIPK4, RNF38, RPA1, RPL13, RPL13A, RPL14, RPL18A, RPL36AL, RPLP1, RPP38, RPS12, RPS18, RPS2, RPS28, RPS8, RTCA, RTCB, RTN4, RTRAF, S100A10, S100A16, S100A4, S100A6, S100A7, S100A8, S100A9, SAA2, SAA2-SAA4, SACK1D, SAT1, SCARA3, SCCPDH, SCD, SCGB2A2, SDC4, SDCBP2, SEC61A1, SEC61G, SELENBP1, SELENOF, SELENOP, SEMA6B, SERPINA1, SERPINA3, SERPINB1, SERPINB2, SERPINB3, SERPINB4, SERPINB7, SET, SF3A1, SF3A3, SF3B5, SFRP1, SGSM3, SH3BGRL3, SHLD2, SIRPG, SKA2, SLC12A2, SLC1A3, SLC1A5, SLC1A6, SLC25A6, SLC29A2, SLC2A1, SLC35F2, SLC38A1, SLC38A2, SLC39A11, SLC39A7, SLC43A3, SLC44A2, SLC4A11, SLCO4A1, SLPI, SMS, SNRPB, SNRPB2, SNRPE, SOCS3, SOD1, SOD2, SORT1, SPDEF, SQSTM1, SREBF1, SRI, SRXN1, STAC2, STIP1, STOML2, STRA6, STRAP, STT3B, SUGT1, SUMF2, SUMO1, SUSD2, SUSD3, SUSD4, SYNGR2, SYNPO, SYT12, TAGLN, TAGLN2, TBC1D2, TBCB, TCEAL3, TCF19, TCP1, TEAD3, TFCP2L1, TGFB2, TGFBI, TGIF2-RAB5IF, THBS1, THEM6, TIMM17A, TIMP1, TIMP2, TLE3, TM4SF1, TMED7, TMEM14A, TMEM14B, TMEM14C, TMEM156, TMEM205, TMEM254, TMEM45A, TMEM45B, TMEM54, TNC, TNF, TNFAIP2, TNFAIP3, TNFRSF12A, TNFRSF21, TNFSF10, TNIP1, TNS3, TOMM20, TPI1, TPM1, TPM4, TPT1, TRAPPC5, TRIB2, TRIB3, TRIM29, TRIM47, TRIR, TRNP1, TSC22D3, TSPAN1, TSPAN15, TST, TSTD1, TTC1, TUBA1B, TUBA1C, TUBB2A, TUBB2B, TUBB4B, TXN, TXNDC5, UBA2, UBB, UBC, UBE2C, UBE2L3, UBE2L6, UBE2S, UBE2V1, UBL5, UBQLN1, UGCG, ULBP2, UPP1, UQCRFS1, USP14, UTP11, VAMP3, VCL, VCP, VDAC1, VDAC2, VGLL1, VIM, VIPR1, VOPP1, VTCN1, WLS, WNT4, WWC1, XBP1, XRCC6, YBX1, YBX2, YWHAE, YWHAH, YWHAQ, YWHAZ, ZW10, ZYX

Column: Supplementary_Data1.xlsx-SI_C__LNCaP_si_vs_scr_Nx-Unnamed_1
Caption: expressed between siMB and MB+ control cells under equivalent oxygen conditions (Tables I and **SI**)
Genes (545): AADAT, ABCC4, ABHD14A-ACY1, ABHD2, ACKR3, ACP3, ACSL3, ACTG1, ACY1, ADAM7, ADAMTS1, ADRA2A, AHCY, AHNAK, AIDA, AK2, ALCAM, AMACR, AMD1, APEX1, APH1B, APRT, ARFGEF3, ARG2, ARHGAP29, ARHGEF37, ARL6IP1, ARPP19, ARSI, ASAH1, ATF4, ATP1B1, ATP2A2, ATP2C1, ATP5F1B, ATP5F1D, ATP5MC1, ATP6V1G1, ATP9A, AURKAIP1, B2M, BAG5, BAMBI, BCHE, BCL2L1, BCL7B, BMPR1B, BNIP3, BRK1, BTF3, BTG1, BZW1, C18orf32, C19orf53, C1QBP, C1QTNF3, C1orf116, C6orf47, CAB39L, CALD1, CAMK2N1, CBFB, CBX3, CCNB1, CCND1, CCT3, CCT6A, CCT7, CD47, CD63, CD9, CDKN1A, CERS6, CFAP298, CHCHD10, CHCHD2, CHST14, CKB, CKS2, CLEC7A, CLU, CMBL, CMTM6, CNOT12, COX6A1, COX8A, CREB3L4, CREBL2, CRISP3, CSAG2, CSNK1A1, CTSO, CWH43, CYC1, CYP2J2, CYTH1, DAD1, DBI, DCAF6, DCTPP1, DDAH1, DDIT4, DDX21, DDX47, DEFB132, DHCR24, DHRS7, DIO1, DIO3, DSC2, DSEL, DSTN, DUSP3, DYNLL2, EAF2, ECH1, EDF1, EEF1A1, EEF1A2, EEF1B2, EEF2, EFCAB14, EFNA5, EFNB2, EID1, EIF3D, EIF3E, EIF4B, EIF4EBP1, EIF4H, EIF5A, EIF6, ELK4, ELL2, ELOB, ELOVL5, EMC6, ENDOD1, ENO1, ENPP5, EPHX1, ERVK3-1, ETV1, FAM111A, FAM32A, FARSA, FASN, FAU, FBL, FBXL17, FDXACB1, FECH, FEM1A, FGFRL1, FKBP4, FKBP5, FOLH1, FOXA1, FXYD3, FYRD1, G3BP2, GAGE12H, GAGE12I, GAGE13, GALNT10, GANAB, GAPDH, GASK1B, GDF15, GET3, GHITM, GK5, GLYATL3, GOLPH3, GPNMB, GPR137B, GRIN3A, GSTA1, GTF3C6, GUCY1A1, H1-0, H1-2, H2AC19, H2AC6, H2BC5, H3-3B, H4C15, HACD2, HADHB, HERC3, HES6, HIBADH, HLA-A, HLA-B, HLA-C, HMGA1, HMGB1, HMGCS2, HPGD, HSD11B2, HSD17B10, HSD17B4, HSP90AA1, HSP90AB1, HSPA1B, HSPA5, HSPA8, HSPB1, HSPD1, ID1, ID3, IDH1, IDH3B, IDI1, IFI6, IFT57, IGF2R, ILF2, IMP4, IMPDH2, IRAK1, ITM2B, KITLG, KLK2, KLK4, KPNA2, KRCC1, KRT20, LAMA3, LAMC1, LCP1, LDHA, LPAR3, LTN1, LUZP2, LYPLA2, MACIR, MAGEA2B, MAGEA6, MAST4, MAZ, MB, MCCC1, MCCC2, MCM7, MDH2, MIF, MME, MMUT, MPC2, MPZL1, MRFAP1L1, MRPL18, MRPL24, MRPL37, MRPS18B, MRPS2, MT-ATP6, MT-ATP8, MT-CO2, MT-CO3, MT-CYB, MT-ND1, MT-ND2, MT-ND4, MT-ND4L, MT-ND5, MT-ND6, MT1X, MYC, MYL12B, MYRIP, MZT2B, NAAA, NAALAD2, NAMPT, NCAM2, NDUFB4, NDUFB7, NDUFS5, NETO1, NGRN, NHP2, NHSL3, NIFK, NKX3-1, NME1, NME2, NOC2L, NOLC1, NPC1, NPC2, NPM1, NPM3, NPPC, NRN1, NSA2, NUCKS1, NUCLEOLIN, NUDT8, NUP62, NUP93, OAZ1, ODC1, OGFR, OSTF1, OXCT1, PACSIN2, PARK7, PCBP1, PEA15, PERP, PES1, PFN1, PGAM1, PGK1, PHB1, PHB2, PHYH, PIK3CD, PITHD1, PITPNA, PKIB, PLA2G2A, PLA2G4F, PLEKHB1, PMEPA1, PNP, PPA1, PPDPF, PPIB, PPIF, PPP1R3B, PRAC1, PRDX1, PRDX2, PRDX5, PRKACB, PRMT1, PRMT5, PRMT6, PSAP, PSMA7, PSMB3, PSMB5, PSMC4, PSMD13, PTGES3, PTGR1, PTMA, PTPRR, PYCR1, PYCR2, RAB11A, RAB27A, RAB27B, RAB29, RAC1, RACK1, RAMP1, RAN, RCC1, RCN3, RDH11, RDH12, REEP5, RHOU, RIT1, RNASEK, RNF11, RNF145, RPA1, RPL10, RPL10A, RPL12, RPL13, RPL13A, RPL14, RPL17, RPL17-C18orf32, RPL18, RPL18A, RPL19, RPL22L1, RPL23, RPL24, RPL27, RPL29, RPL3, RPL30, RPL32, RPL34, RPL35, RPL35A, RPL36, RPL38, RPL4, RPL41, RPL5, RPL6, RPL7, RPL7A, RPL8, RPL9, RPLP2, RPS10, RPS11, RPS14, RPS15, RPS15A, RPS16, RPS17, RPS18, RPS2, RPS21, RPS25, RPS27, RPS29, RPS3, RPS3A, RPS4Y1, RPS5, RPS6, RPS8, RPS9, RRP9, RSL24D1, RTL8C, RUVBL1, S100A11, SAT1, SBDS, SC5D, SCOC, SDCBP, SEC11C, SEMA3C, SEMG2, SERBP1, SERF1B, SERINC1, SERINC2, SERPINI1, SESN3, SETD7, SF3B5, SH3BGRL, SHC1, SHLD2, SHMT2, SHTN1, SLC25A16, SLC25A6, SLC38A1, SLC43A1, SLC4A4, SLC7A8, SLPI, SMS, SNRPB, SNRPD2, SORD, SPRYD4, SRM, ST6GALNAC4, ST6GALNAC6, STEAP1, STEAP2, STIP1, STOML2, STUB1, STX12, STYK1, SUCLG2, SUMF2, SVIP, SYT4, TACC1, TAOK3, TBC1D9, TBC1D9B, TC2N, TCAF1, TCEAL9, TCP1, TEN1, TFPT, TFRC, THBS1, TIMM10, TK1, TLE5, TM4SF1, TMBIM6, TMED9, TMEFF2, TMEM54, TMEM79, TMSB4X, TOMM20, TOMM5, TP53, TPD52, TPI1, TPM4, TPT1, TRAP1, TRIM49D1, TRMT112, TRPM8, TRUB2, TSC22D1, TST, TUBA1A, TUBA1B, TUBB4B, TUFM, TUFT1, TWF1, TWSG1, TXN, TXN2, TXNDC5, TXNIP, U2AF2, UBA52, UBB, UBC, UBE2E1, UGT2B17, UHMK1, UQCRFS1, UQCRH, USO1, UTRN, VAMP2, VAMP3, VDAC1, VDAC2, VPS13A, XAGE1B, XRCC6, YBX1, ZNF217, ZPLD1

Column: Supplementary_Data1.xlsx-SI_C__LNCaP_si_vs_scr_Nx-Unnamed_3
Caption: expressed between siMB and MB+ control cells under equivalent oxygen conditions (Tables I and **SI**)
Genes (531): AADAT, ABCC4, ABHD14A-ACY1, ABHD2, ACKR3, ACP3, ACSL3, ACTG1, ACY1, ADAM7, ADAMTS1, ADRA2A, AHCY, AHNAK, AIDA, AK2, ALCAM, AMACR, AMD1, APEX1, APH1B, APRT, ARFGEF3, ARG2, ARHGAP29, ARHGEF37, ARL6IP1, ARPP19, ARSI, ASAH1, ATF4, ATP1B1, ATP2A2, ATP2C1, ATP5F1B, ATP5F1D, ATP5MC1, ATP6V1G1, ATP9A, AURKAIP1, B2M, BAG5, BAMBI, BCHE, BCL2L1, BCL7B, BMPR1B, BNIP3, BRK1, BTF3, BTG1, BZW1, C18orf32, C19orf53, C1QBP, C1QTNF3, C1orf116, C6orf47, CAB39L, CALD1, CAMK2N1, CBFB, CBX3, CCNB1, CCND1, CCT3, CCT6A, CCT7, CD47, CD63, CD9, CDKN1A, CERS6, CFAP298, CHCHD10, CHCHD2, CHST14, CKB, CKS2, CLEC7A, CLU, CMBL, CMTM6, CNOT12, COX6A1, COX8A, CREB3L4, CREBL2, CRISP3, CSNK1A1, CTSO, CWH43, CYC1, CYP2J2, CYTH1, DAD1, DBI, DCAF6, DCTPP1, DDAH1, DDIT4, DDX21, DDX47, DEFB132, DHCR24, DHRS7, DIO1, DIO3, DSC2, DSEL, DSTN, DUSP3, DYNLL2, EAF2, ECH1, EDF1, EEF1A1, EEF1A2, EEF1B2, EEF2, EFCAB14, EFNA5, EFNB2, EID1, EIF3D, EIF3E, EIF4B, EIF4EBP1, EIF4H, EIF5A, EIF6, ELK4, ELL2, ELOB, ELOVL5, EMC6, ENDOD1, ENO1, ENPP5, EPHX1, ERVK3-1, ETV1, FAM111A, FAM32A, FARSA, FASN, FAU, FBL, FBXL17, FDXACB1, FECH, FEM1A, FGFRL1, FKBP4, FKBP5, FOLH1, FOXA1, FXYD3, FYRD1, G3BP2, GALNT10, GANAB, GAPDH, GASK1B, GDF15, GET3, GHITM, GK5, GLYATL3, GOLPH3, GPNMB, GPR137B, GRIN3A, GSTA1, GTF3C6, GUCY1A1, H1-0, H1-2, H2AC6, H2BC5, H4C15, HACD2, HADHB, HERC3, HES6, HIBADH, HLA-A, HLA-B, HLA-C, HMGA1, HMGB1, HMGCS2, HPGD, HSD11B2, HSD17B10, HSD17B4, HSP90AA1, HSP90AB1, HSPA5, HSPA8, HSPB1, HSPD1, ID3, IDH1, IDH3B, IDI1, IFI6, IFT57, IGF2R, ILF2, IMP4, IMPDH2, IRAK1, ITM2B, KITLG, KLK2, KLK4, KPNA2, KRCC1, KRT20, LAMA3, LAMC1, LCP1, LDHA, LPAR3, LTN1, LUZP2, LYPLA2, MACIR, MAST4, MAZ, MB, MCCC1, MCCC2, MCM7, MDH2, MIF, MME, MMUT, MPC2, MPZL1, MRFAP1L1, MRPL18, MRPL24, MRPL37, MRPS18B, MRPS2, MT-ATP6, MT-ATP8, MT-CO2, MT-CO3, MT-CYB, MT-ND1, MT-ND2, MT-ND4, MT-ND4L, MT-ND5, MT-ND6, MT1X, MYC, MYL12B, MYRIP, MZT2B, NAAA, NAALAD2, NAMPT, NCAM2, NDUFB4, NDUFB7, NDUFS5, NETO1, NGRN, NHP2, NHSL3, NIFK, NKX3-1, NME1, NME2, NOC2L, NOLC1, NPC1, NPC2, NPM1, NPM3, NPPC, NRN1, NSA2, NUCKS1, NUCLEOLIN, NUDT8, NUP62, NUP93, OAZ1, ODC1, OGFR, OSTF1, OXCT1, PACSIN2, PARK7, PCBP1, PEA15, PERP, PES1, PFN1, PGAM1, PGK1, PHB1, PHB2, PHYH, PIK3CD, PITHD1, PITPNA, PKIB, PLA2G2A, PLA2G4F, PLEKHB1, PMEPA1, PNP, PPA1, PPDPF, PPIB, PPIF, PPP1R3B, PRAC1, PRDX1, PRDX2, PRDX5, PRKACB, PRMT1, PRMT5, PRMT6, PSAP, PSMA7, PSMB3, PSMB5, PSMC4, PSMD13, PTGES3, PTGR1, PTMA, PTPRR, PYCR1, PYCR2, RAB11A, RAB27A, RAB27B, RAB29, RAC1, RACK1, RAMP1, RAN, RCC1, RCN3, RDH11, RDH12, REEP5, RHOU, RIT1, RNASEK, RNF11, RNF145, RPA1, RPL10, RPL10A, RPL12, RPL13, RPL13A, RPL14, RPL17, RPL17-C18orf32, RPL18, RPL18A, RPL19, RPL22L1, RPL23, RPL24, RPL27, RPL29, RPL3, RPL30, RPL32, RPL34, RPL35, RPL35A, RPL36, RPL38, RPL4, RPL41, RPL5, RPL6, RPL7, RPL7A, RPL8, RPL9, RPLP2, RPS10, RPS11, RPS14, RPS15, RPS15A, RPS16, RPS17, RPS18, RPS2, RPS21, RPS25, RPS27, RPS29, RPS3, RPS3A, RPS4Y1, RPS5, RPS6, RPS8, RPS9, RRP9, RSL24D1, RTL8C, RUVBL1, S100A11, SAT1, SBDS, SC5D, SCOC, SDCBP, SEC11C, SEMA3C, SEMG2, SERBP1, SERINC1, SERINC2, SERPINI1, SESN3, SETD7, SF3B5, SH3BGRL, SHC1, SHLD2, SHMT2, SHTN1, SLC25A16, SLC25A6, SLC38A1, SLC43A1, SLC4A4, SLC7A8, SLPI, SMS, SNRPB, SNRPD2, SORD, SPRYD4, SRM, ST6GALNAC4, ST6GALNAC6, STEAP1, STEAP2, STIP1, STOML2, STUB1, STX12, STYK1, SUCLG2, SUMF2, SVIP, SYT4, TACC1, TAOK3, TBC1D9, TBC1D9B, TC2N, TCAF1, TCEAL9, TCP1, TEN1, TFPT, TFRC, THBS1, TIMM10, TK1, TLE5, TM4SF1, TMBIM6, TMED9, TMEFF2, TMEM54, TMEM79, TOMM20, TOMM5, TP53, TPD52, TPI1, TPM4, TPT1, TRAP1, TRMT112, TRPM8, TRUB2, TSC22D1, TST, TUBA1A, TUBA1B, TUBB4B, TUFM, TUFT1, TWF1, TWSG1, TXN, TXN2, TXNDC5, TXNIP, U2AF2, UBA52, UBB, UBC, UBE2E1, UGT2B17, UHMK1, UQCRFS1, UQCRH, USO1, UTRN, VAMP2, VAMP3, VDAC1, VDAC2, VPS13A, XRCC6, YBX1, ZNF217, ZPLD1

Column: Supplementary_Data1.xlsx-SI_D__LNCaP_si_vs_scr_Hx-Unnamed_1
Caption: expressed between siMB and MB+ control cells under equivalent oxygen conditions (Tables I and **SI**)
Genes (817): AADAT, ABHD2, ACKR3, ACP3, ADAM7, ADAM9, ADAMTS1, ADRA2A, AHCY, AHNAK, AK2, ALCAM, ALDH1A3, ALDH3B2, ALDH4A1, AMACR, AMD1, ANGPT2, ANKRD52, ANP32B, ANP32E, APEX1, APH1B, API5, APOO, ARF4, ARFGEF3, ARHGAP29, ARHGEF37, ARHGEF5, ARHGEF9, ARL5B, ARLN, ARPP19, ASAH1, ATF4, ATP2C1, ATP5F1B, ATP5F1C, ATP5MC1, ATP5MC3, ATP5ME, ATP5PD, ATP6V0C, ATP9A, B2M, B3GALNT2, BAMBI, BARD1, BCHE, BCL2L1, BIK, BLOC1S4, BLTP2, BMPR1B, BNIP3, BTF3, BTG1, BTG3, BZW1, C1QBP, C1QTNF3, C1orf116, C1orf122, C8orf33, CA12, CACFD1, CACYBP, CALM1, CALU, CAMK2N1, CANT1, CAPNS1, CBFB, CBX3, CCDC85C, CCNB1, CCND1, CCNG1, CCT2, CCT3, CCT4, CCT6A, CCT7, CCT8, CD9, CDC42EP3, CDH1, CDK1, CDK14, CDK4, CDKN1A, CERS6, CETN2, CFDP1, CHCHD10, CHCHD2, CHMP5, CHST14, CIAO2B, CIB1, CKS2, CLEC7A, CLK1, CLU, CMTM6, CNBP, CNIH1, CNIH4, CNOT12, COA6, COBLL1, COPZ1, COX16, COX5A, COX5B, COX6A1, COX7C, COXFA4, CPOX, CRACR2B, CREBL2, CRISP3, CSAG2, CSAG3, CSDE1, CTSD, CTSO, CTTN, CWH43, CYC1, CYP2J2, DAD1, DAP3, DCTPP1, DDIT4, DDX21, DDX5, DDX50, DEFB132, DEGS1, DEXI, DHCR24, DHRS7, DIO1, DLG5, DPM1, DPP4, DSC2, DSCC1, DSEL, DUSP1, DUSP16, DUSP3, DYNC1H1, DYNLL2, EBPL, ECH1, ECI1, EDEM3, EEF1A1, EEF1B2, EEF1G, EEPD1, EFNA5, EFNB2, EHBP1, EID1, EIF1, EIF2S1, EIF2S3, EIF3D, EIF3E, EIF3I, EIF3J, EIF4B, EIF4EBP1, EIF4H, EIF5A, ELAPOR1, ELL2, ELOVL5, EMC6, ENC1, ENDOG, ENO1, ENPP4, ENPP5, EPDR1, EPHX1, EPN1, EPPK1, ERH, ETV1, EXOC7, F2RL1, FAM111A, FAM162A, FAM32A, FASN, FAU, FBL, FBXL17, FBXW5, FGFRL1, FH, FKBP4, FKBP8, FLNB, FLOT2, FOLH1, FOXA1, FOXP4, FTH1, FTL, FXYD3, G3BP1, G3BP2, GABARAPL1, GAGE12B, GAGE12H, GAGE12I, GAGE2A, GAGE2C, GAGE4, GAL, GALNT10, GANAB, GAPDH, GASK1B, GBF1, GDF15, GDI2, GDPD1, GET3, GGCT, GGT1, GLO1, GNG10, GNL3, GPAA1, GPNMB, GPR137B, GPX1, GRIN3A, GSR, GSTO1, GUCD1, GUCY1A1, H1-0, H1-2, H2AC18, H2AC21, H2AJ, H2BC26, H2BC5, H3-3A, H3-3B, H4C8, HDGF, HDLBP, HEBP2, HERC3, HES6, HINT1, HLA-A, HLA-B, HLA-C, HMGA1, HMGB1, HMGB2, HMOX1, HNRNPA2B1, HNRNPC, HNRNPF, HNRNPK, HPGD, HSD11B2, HSDL2, HSP90AA1, HSP90AB1, HSP90B1, HSPA5, HSPA8, HSPB1, HSPD1, HSPH1, ID1, IDH1, IDH3B, IFI6, IFT57, IGF2R, IGFBP3, ILF2, ILRUN, IMP4, IMPDH2, IRAK1, ISY1-RAB43, ITM2B, KCNN2, KDELR2, KDM1A, KDM2A, KDM4B, KDM6A, KIAA0513, KIAA1217, KIF1C, KITLG, KLK2, KLK3, KLK4, KPNA2, KRT20, KRT8, LAD1, LAMA3, LAMB2, LAMC1, LAPTM4B, LDHA, LDHB, LDOC1, LEO1, LEPROT, LMAN1, LPAR3, LPXN, LRP3, LRRC58, LRRC7, LSR, LTAP1, LUZP2, LYPLA2, LYST, MAD2L1, MAGEA6, MAN2B1, MAOA, MAPK8IP1, MARCHF2, MAST4, MAT2A, MAZ, MB, MCCC2, MCFD2, MCM7, MDK, MGAT1, MICOS10, MIF, MKNK2, MLLT1, MME, MMUT, MORF4L1, MORF4L2, MPLKIP, MPZL1, MRFAP1, MRFAP1L1, MRPL17, MRPL18, MRPL32, MRPL37, MRPL40, MRPL42, MRPL45, MRPL51, MRPL54, MRPS18A, MRPS23, MRPS35, MT-CO1, MT-CO2, MT-ND3, MT-ND5, MT-ND6, MT1G, MT2A, MTHFD2, MXI1, MYBPC1, MYC, MYH9, MYO6, NAAA, NACA, NACC1, NAP1L1, NCAM2, NDRG1, NDUFA1, NDUFAB1, NDUFAF2, NDUFB11, NDUFB3, NDUFB4, NDUFC2-KCTD14, NDUFS5, NEDD8, NEDD8-MDP1, NETO1, NFE2L1, NHSL3, NIFK, NIP7, NIPA2, NIPAL2, NKX3-1, NME2, NOB1, NOLC1, NONO, NOP56, NOP58, NOS3, NPC1, NPM1, NPPC, NR2C2AP, NRN1, NSA2, NUCKS1, NUCLEOLIN, NUDCD2, NUMA1, NUP58, OAZ1, ODC1, OGFR, OIP5, OLA1, ORC5, OSBPL5, OSR2, OSTF1, OXCT1, P4HB, PABPC1, PACS1, PACSIN2, PAG1, PAGR1, PAICS, PAK1IP1, PARK7, PBK, PCBP1, PDIA4, PDXP, PEA15, PEBP1, PEG3, PERP, PFDN2, PFDN4, PFKL, PFKP, PGAM1, PGAP6, PGK1, PGM1, PHB2, PHF23, PIGC, PIK3CD, PINK1, PKIB, PKN1, PLA2G4F, PLA2G5, PLEC, PLEKHB1, PLGRKT, PMEPA1, PNMA1, PNN, PNP, PODXL2, POLR1E, PPA1, PPAN-P2RY11, PPDPF, PPIA, PPIB, PRAC1, PRDX1, PRDX2, PRDX5, PRMT5, PRMT6, PRPF38A, PRUNE2, PSKH1, PSMA2, PSMA4, PSMA7, PSMB1, PSMB3, PSMB5, PSMC4, PSMD13, PTGES3, PTGFR, PTGR1, PTMA, PTPRF, PTPRM, PTPRR, PTTG1, PWP1, PYCR2, PYGB, RAB1B, RAB27B, RAB29, RAB31, RAC1, RACK1, RAD23A, RAMAC, RAMP1, RAN, RANBP1, RASEF, RASSF3, RCN1, RDH12, REEP5, RFC3, RFX6, RGS2, RHEB, RHOU, RIPK2, RIT1, RNASEK, RNF10, RNF11, RNF144A, RNF187, RNF38, RNPEPL1, ROMO1, RPA1, RPF1, RPF2, RPL10, RPL10A, RPL11, RPL12, RPL13, RPL13A, RPL14, RPL17, RPL17-C18orf32, RPL18, RPL19, RPL22, RPL22L1, RPL23, RPL24, RPL27, RPL27A, RPL29, RPL3, RPL30, RPL31, RPL32, RPL34, RPL35, RPL35A, RPL36, RPL36AL, RPL38, RPL39, RPL4, RPL41, RPL5, RPL6, RPL7, RPL7A, RPL8, RPL9, RPS10, RPS11, RPS12, RPS13, RPS14, RPS15A, RPS16, RPS17, RPS18, RPS2, RPS20, RPS21, RPS23, RPS24, RPS25, RPS27, RPS27A, RPS29, RPS3, RPS3A, RPS4Y1, RPS5, RPS6, RPS7, RPS8, RPS9, RRAS, RRBP1, RSL1D1, RSL24D1, RTL8C, RUVBL1, S100A11, SARNP, SAT1, SCAMP1, SCP2, SDC2, SEC11C, SEC61B, SEMA3C, SEMA6A, SEMG2, SEPHS2, SERBP1, SERF1A, SERINC2, SERPINI1, SESN3, SET, SETD7, SFXN4, SH3BGRL, SHC1, SHLD2, SHMT2, SHROOM1, SHTN1, SINHCAF, SLBP, SLC16A1, SLC19A2, SLC22A23, SLC25A16, SLC25A17, SLC25A33, SLC25A5, SLC25A6, SLC35F5, SLC38A1, SLC38A2, SLC39A10, SLC43A1, SLC44A2, SLC4A4, SLC7A8, SLC9D1, SLPI, SMIM13, SMIM26, SMPDL3A, SNRPB, SNRPC, SNRPD2, SNRPD3, SNRPE, SNRPN, SOX4, SPATA20, SPDEF, SPINT1, SPON2, SPRYD4, SPTAN1, SPTBN2, SPTSSA, SRP14, SRP72, SRP9, SRSF3, SSR1, SSR2, ST13, ST6GALNAC6, STEAP1, STEAP2, STIP1, STMN1, STOML2, STX12, SUCLG1, SUMF2, SVIP, SYNCRIP, SYT4, SYT7, TACC1, TAX1BP1, TBC1D9, TBC1D9B, TBCA, TCAF1, TCP1, TDG, TFAM, TGIF2-RAB5IF, THBS1, THOP1, THRB, TIMM10, TIMM17A, TK1, TLE5, TM4SF1, TMA7, TMED7, TMED7-TICAM2, TMED9, TMEFF2, TMEM123, TMEM141, TMEM184B, TMEM184C, TMEM54, TMEM69, TMEM79, TMPRSS11E, TMSB10, TMSB15A, TMSB4X, TNFRSF19, TNFSF12-TNFSF13, TOM1L2, TOMM20, TOMM22, TOMM5, TOMM7, TOP2A, TP53INP1, TPI1, TPM4, TPT1, TRAP1, TRAPPC1, TRAPPC5, TRIAP1, TRIM49D1, TRIM68, TRMT10C, TRMT112, TRUB1, TRUB2, TSC22D1, TSPAN1, TTR, TUBA1A, TUBA1B, TUFM, TUFT1, TWIST1, TXN, TXN2, TXNDC5, TXNIP, TXNRD1, UAP1, UBB, UBE2K, UBE2T, UBE2V1, UBQLN1, UGCG, UGT2B15, UGT2B17, UGT2B28, UHMK1, ULBP2, UNC13B, UQCRFS1, UQCRH, USP54, UTRN, UXT, VAMP3, VANGL1, VAT1, VDAC1, VDAC2, VEGFA, VIM, VOPP1, VPS13A, WDR45B, WSB2, XRCC5, XRCC6, XRN2, YRDC, YWHAE, ZCCHC17, ZCCHC24, ZDHHC16, ZER1, ZFAND6, ZNF217, ZNF358, ZPLD1, ZW10
